Source: Rummagene, which extracts columns of genes from supplementary tables. Genes are given as human symbols even where the study used another organism, and not in the table's order.

Genes (7): SLC1A2, NGF, SYT1, GRIN2A, DRD1, CAMK2A, DRD2
Column: ADB-30-e70113.nxml-TABLE_2-Symbol

Paper: PMC12715272
